Gene lists read by software from the paper's tables and supplementary files (Rummagene). Names were converted to human gene symbols, whatever the organism studied; row order is not kept.

Genes (2304): AAAS AAMP AAR2 AARS1 ABCF2 ABHD12 ABHD14A ABHD14B ABHD17A ABRACL ABT1 ACAT1 ACAT2 ACBD6 ACLY ACO2 ACOT2 ACP1 ACTB ACTG1 ACTR1A ACTR1B ACTR2 ACY1 ADAM15 ADCK2 ADH5 ADI1 ADIPOR1 ADISSP ADPRS ADRM1 ADSL AEN AGBL5 AGPAT1 AGTRAP AHCY AHSA1 AIG1 AIMP2 AIP AK1 AK2 AKIRIN1 AKIRIN2 AKR1A1 AKR1B1 AKR7A2 AKT1 AKT1S1 ALDH16A1 ALDH18A1 ALDH2 ALDH9A1 ALDOA ALG1 ALG12 ALG3 ALG5 ALKBH2 ALKBH4 ALKBH5 ALKBH7 ALYREF ANAPC11 ANAPC16 ANAPC5 ANKRD54 ANP32B ANTKMT ANXA11 ANXA5 ANXA6 AP1B1 AP1M1 AP1S1 AP1S2 AP2A1 AP2M1 AP2S1 AP3S1 APEH APEX1 APEX2 APH1A APLP2 APMAP APOC1 APRT ARF1 ARF3 ARF4 ARF5 ARF6 ARFIP2 ARHGDIA ARIH2 ARL16 ARL2 ARL2BP ARL3 ARL6IP1 ARL6IP4 ARL6IP6 ARL8A ARLN ARMC6 ARMCX6 ARPC1A ARPC2 ARPC3 ARPC4 ARPC5 ARPC5L ARRB2 ASF1B ASNS ASS1 ATF3 ATF4 ATG101 ATG3 ATIC ATOX1 ATP1A1 ATP1B3 ATP2A2 ATP5F1A ATP5F1B ATP5F1C ATP5F1D ATP5F1E ATP5IF1 ATP5MC1 ATP5MC2 ATP5MC3 ATP5ME ATP5MF ATP5MG ATP5MJ ATP5MK ATP5PB ATP5PD ATP5PF ATP5PO ATP6AP1 ATP6V0B ATP6V0C ATP6V0D1 ATP6V0E1 ATP6V0E2 ATP6V1E1 ATP6V1F ATP6V1G1 ATRAID ATXN10 ATXN7L3B AUP1 AURKAIP1 AURKB B2M B3GALT6 B4GALT2 B4GALT3 B4GAT1 B9D1 BABAM1 BAD BANF1 BAP1 BAX BBLN BCAP31 BCKDHA BCKDK BCL2L12 BCL7B BCL7C BCR BEX2 BEX3 BEX4 BIRC5 BLOC1S1 BLOC1S4 BLVRB BMP7 BNIP3 BOD1 BOLA1 BOLA2 BOLA2-SMG1P6 BOLA2B BOLA3 BOP1 BRAT1 BRD2 BRI3 BRK1 BRMS1 BSG BTBD2 BTBD6 BTF3 BTF3L4 BTG1 BUB3 BUD23 BUD31 BYSL C11orf58 C11orf98 C12orf57 C12orf75 C14orf119 C15orf61 C19orf53 C1QBP C1orf122 C1orf35 C5orf15 C8orf33 C9orf40 CA2 CACYBP CAD CALM1 CALM2 CALM3 CALR CALU CAMK1 CAMLG CANX CAPNS1 CAPRIN1 CAPZB CARHSP1 CARM1 CBR1 CBS CBX3 CBX4 CCDC124 CCDC142 CCDC167 CCDC28B CCDC85B CCDC86 CCNB1 CCNB1IP1 CCNB2 CCND3 CCNG1 CCNI CCNQ CCT2 CCT3 CCT4 CCT5 CCT6A CCT7 CCT8 CD151 CD164 CD276 CD2BP2 CD320 CD63 CD81 CD99 CDC123 CDC20 CDC25A CDC34 CDC37 CDC42 CDC42EP1 CDC45 CDCA4 CDCA5 CDCA7 CDIPT CDK1 CDK16 CDK2 CDK2AP1 CDK2AP2 CDK4 CDK5 CDKN2A CDT1 CEBPB CEBPG CENPB CENPH CENPM CENPV CENPW CENPX CERS2 CETN2 CFAP20 CFAP298 CFDP1 CFL1 CFL2 CHAF1A CHAF1B CHCHD1 CHCHD10 CHCHD2 CHCHD3 CHCHD4 CHCHD5 CHCHD6 CHLSN CHMP1A CHMP4B CHMP5 CHPF CHTF8 CHTOP CIAO1 CIAO2A CIAO2B CIAPIN1 CIB1 CIRBP CISD1 CISD2 CIZ1 CKAP4 CKB CKLF CKMT1A CKMT1B CKS1B CKS2 CLEC11A CLIC1 CLIC4 CLN6 CLNS1A CLPP CLPTM1 CLPTM1L CLTA CLTB CMC1 CMC4 CMSS1 CMTM7 CMTM8 CNBP CNIH1 CNIH4 CNN3 CNP CNPY2 CNPY3 COA1 COA3 COA4 COA6 COA8 COASY COMMD4 COMMD6 COMMD9 COMT COMTD1 COPA COPE COPG1 COPRS COPS3 COPS6 COPS9 COPZ1 COQ4 COQ8A COQ9 COTL1 COX14 COX16 COX17 COX4I1 COX5A COX5B COX6A1 COX6B1 COX6C COX7A2 COX7A2L COX7B COX7C COX8A COXFA4 CPNE1 CPSF1 CREB3 CREB5 CRELD2 CRKL CRLS1 CRTAP CS CSDE1 CSK CSNK1E CSNK1G2 CSNK2B CSRP2 CST3 CSTB CTBP1 CTBP2 CTDNEP1 CTDSP1 CTDSP2 CTH CTNNB1 CTPS1 CTSD CTSL CTU1 CTXN1 CUEDC2 CUTA CYB5A CYB5R1 CYB5R3 CYBA CYC1 CYCS CYSTM1 CYTH2 CZIB DAD1 DAP DAP3 DARS1 DAZAP1 DAZAP2 DBI DBNDD2 DCAF12 DCAF7 DCTD DCTN2 DCTN3 DCTPP1 DCUN1D5 DCXR DDA1 DDB1 DDIT3 DDIT4 DDOST DDRGK1 DDT DDX17 DDX21 DDX23 DDX24 DDX28 DDX39A DDX39B DDX41 DDX49 DDX5 DDX54 DDX56 DEAF1 DEF8 DEGS1 DEK DERL1 DERL2 DESI1 DEXI DFFA DGCR6L DHCR24 DHCR7 DHFR DHPS DHRS4 DHRS7B DHX30 DHX9 DIABLO DIPK1B DKC1 DLL3 DLST DLX2 DMAC1 DMAC2 DMKN DNAAF5 DNAJA1 DNAJA2 DNAJB1 DNAJB11 DNAJC19 DNAJC30 DNAJC8 DNAL4 DNASE2 DNM2 DNPH1 DNTTIP1 DPCD DPH1 DPH2 DPH3 DPH5 DPM2 DPM3 DPY30 DR1 DRAP1 DRG1 DRG2 DSTN DTD1 DTYMK DUS1L DUS3L DUT DVL1 DVL2 DYNC1H1 DYNC2I2 DYNLL1 DYNLRB1 DYNLT1 E2F1 E2F4 EBNA1BP2 EBP EBPL ECE2 ECH1 ECHS1 ECI1 ECSIT EDF1 EEF1A1 EEF1B2 EEF1D EEF1E1 EEF1G EEF2 EEFSEC EFTUD2 EGLN2 EI24 EID1 EIF1 EIF1AX EIF1B EIF2AK1 EIF2B1 EIF2B2 EIF2D EIF2S2 EIF2S3 EIF3A EIF3B EIF3C EIF3CL EIF3D EIF3E EIF3F EIF3G EIF3H EIF3I EIF3K EIF3L EIF3M EIF4A1 EIF4A2 EIF4A3 EIF4B EIF4E EIF4E2 EIF4EBP1 EIF4EBP2 EIF4G2 EIF4H EIF5 EIF5A EIF6 ELAC2 ELAVL1 ELK1 ELOB ELOC ELOF1 ELOVL1 ELOVL5 ELP5 ELP6 EMC10 EMC3 EMC4 EMC6 EMC7 EMC8 EMD EMG1 EMP3 EN2 ENDOG ENO1 ENSA ENTR1 ENY2 EOLA2 EPN1 EPRS1 ERAL1 ERCC1 ERG28 ERGIC1 ERGIC3 ERH ERI3 ERP29 ERVK3-1 ESD ESS2 ESYT1 ETFA ETFB EVL EWSR1 EXOSC1 EXOSC4 EXOSC5 EXOSC7 FAAP20 FABP5 FADD FAF1 FAM162A FAM174C FAM216A FAM229B FAM32A FAM3A FAM50A FAM53C FANCG FARSA FASN FASTKD4 FAU FBL FBXL15 FBXO22 FBXO7 FBXO9 FBXW5 FDFT1 FDPS FDX1 FDX2 FEN1 FH FHL1 FIBP FIS1 FKBP10 FKBP1A FKBP2 FKBP4 FKBP8 FLYWCH2 FMC1 FNDC10 FOXC1 FOXD1 FOXK2 FOXM1 FOXRED2 FPGS FRAT2 FTH1 FTL FTSJ1 FUBP3 FUCA2 FUNDC2 FUOM FUS FUZ FXN FYN G3BP1 G6PC3 GABARAP GABARAPL2 GADD45A GADD45GIP1 GAL GALK1 GAMT GANAB GAPDH GART GAS1 GCAT GCHFR GCN1 GCSH GDI1 GDI2 GEMIN4 GEMIN7 GET3 GFER GGCT GGH GHITM GID8 GINS2 GIPC1 GLA GLB1 GLMP GLO1 GLOD4 GLRX2 GLRX3 GLRX5 GLUD1 GLUL GMDS GMNN GMPS GNAI2 GNAI3 GNAS GNB1 GNB2 GNG10 GNG5 GNL3 GOLPH3 GORASP2 GOT1 GOT2 GPAA1 GPI GPR108 GPS1 GPX1 GPX4 GRAMD1A GRB2 GRHPR GRINA GRK6 GRN GRPEL1 GRSF1 GRWD1 GSK3A GSS GSTK1 GSTO1 GSTP1 GSTZ1 GTF2A2 GTF2F1 GTF3A GTF3C5 GTF3C6 GTPBP1 GTPBP6 GUK1 GUSB GYG1 H1-0 H1-10 H1-2 H2AC19 H2AC25 H2AX H2AZ1 H2AZ2 H2BC12L H3-3A H3-3B HACD3 HACL2 HADH HADHA HADHB HAGH HARS1 HAUS7 HAX1 HCFC1R1 HDAC1 HDAC3 HDDC2 HDGF HDHD5 HDLBP HEBP1 HEBP2 HERPUD1 HES1 HES4 HEXA HEXB HEY1 HGS HIGD1A HIGD2A HIKESHI HINT1 HINT2 HLA-A HLA-B HLA-C HM13 HMBS HMG20B HMGA1 HMGB1 HMGB2 HMGB3 HMGN1 HMGN2 HMGN4 HNRNPA0 HNRNPA1 HNRNPA2B1 HNRNPA3 HNRNPAB HNRNPC HNRNPD HNRNPDL HNRNPF HNRNPK HNRNPL HNRNPM HNRNPU HNRNPUL1 HOXA10 HOXA5 HOXA9 HOXB9 HOXD13 HPRT1 HSBP1 HSD17B10 HSF1 HSP90AA1 HSP90AB1 HSP90B1 HSPA1B HSPA5 HSPA8 HSPA9 HSPB1 HSPBP1 HSPD1 HSPE1 HTRA2 HYOU1 IARS1 IARS2 ID2 ID4 IDH2 IDH3B IDH3G IER5 IFNGR2 IFRD1 IFRD2 IFT25 IFT27 IGFBP2 ILF2 ILF3 ILK ILKAP IMMT IMP3 IMP4 IMPDH2 INO80C INO80E INSIG1 INTS1 IPO4 IPO5 IPO7 IPO9 IRAK1 IRF2BP1 IRF2BP2 IRS4 ISCA2 ISG20L2 ISOC1 ISOC2 IST1 ITGAE ITM2B ITM2C ITPA JAGN1 JMJD4 JMJD8 JOSD2 JPT1 JPT2 JTB JUN JUND KARS1 KATNB1 KCMF1 KCTD5 KDELR1 KDELR2 KDM1A KDM5C KEAP1 KGD4 KHDRBS1 KHDRBS3 KHSRP KIAA1191 KIAA2013 KIF1C KIF22 KLHDC3 KPNA2 KPNB1 KRT18 KRTAP19-1 KRTCAP2 KXD1 LAGE3 LAMP1 LAMTOR1 LAMTOR2 LAMTOR4 LAMTOR5 LAPTM4A LAPTM4B LARP1 LARP6 LAS1L LBR LCMT1 LDHA LDHB LDOC1 LETMD1 LIPA LMAN2 LMF2 LMNA LMNB2 LMO4 LOC102724594 LONP1 LRP3 LRPAP1 LRRC41 LRRC47 LRRC59 LRWD1 LSM10 LSM12 LSM3 LSM4 LSM5 LSM6 LSM7 LSM8 LTA4H LTAP1 LY6E LYPLA1 LYPLA2 LYRM4 M6PR MACROD1 MACROH2A1 MACROH2A2 MAD2L1 MAD2L2 MAF1 MAGED1 MAGED2 MAGEF1 MAGOH MAGT1 MALSU1 MANEAL MANF MAP1LC3B MAP2K1 MAP2K2 MAPK1IP1L MAPK3 MAPKAPK2 MAPKAPK3 MAPRE1 MARCKS MARCKSL1 MAT2A MAZ MBD3 MCAT MCL1 MCM2 MCM3 MCM5 MCM6 MCM7 MCRIP1 MCRS1 MCTS1 MDH1 MDH2 MDK MEA1 MED10 MED27 MED28 MED8 MEPCE MESD MESP1 METAP2 METRN METTL26 METTL3 MEX3D MGAT2 MGST2 MGST3 MICALL1 MICOS10 MICOS13 MID1IP1 MIEF1 MIF MIS18A MKRN1 MLEC MLF2 MLLT1 MLST8 MLX MMAB MMADHC MMP24OS MOB2 MORF4L1 MORF4L2 MPC1 MPC2 MPDU1 MPG MPI MPLKIP MPST MPV17 MRFAP1 MRFAP1L1 MRGBP MRI1 MRM3 MRPL10 MRPL11 MRPL12 MRPL14 MRPL15 MRPL16 MRPL17 MRPL18 MRPL2 MRPL20 MRPL21 MRPL23 MRPL24 MRPL27 MRPL28 MRPL3 MRPL30 MRPL32 MRPL33 MRPL34 MRPL36 MRPL37 MRPL38 MRPL4 MRPL40 MRPL41 MRPL43 MRPL44 MRPL45 MRPL46 MRPL49 MRPL51 MRPL52 MRPL53 MRPL54 MRPL55 MRPL57 MRPL58 MRPL9 MRPS11 MRPS12 MRPS14 MRPS15 MRPS16 MRPS17 MRPS18A MRPS18C MRPS2 MRPS21 MRPS23 MRPS24 MRPS25 MRPS26 MRPS27 MRPS30 MRPS33 MRPS34 MRPS35 MRPS5 MRPS6 MRPS7 MSN MSRB2 MSTO1 MT-ATP6 MT-ATP8 MT-CO1 MT-CO2 MT-CO3 MT-CYB MT-ND1 MT-ND2 MT-ND3 MT-ND4 MT-ND4L MT-ND5 MTCH1 MTCH2 MTFP1 MTG1 MTHFD1 MTHFD1L MTHFD2 MTHFS MTPN MTX1 MUL1 MVB12A MVD MXD4 MYBBP1A MYBL2 MYC MYDGF MYG1 MYH9 MYL12A MYL12B MYL6 MYL6B MZT1 MZT2A MZT2B NAA10 NAA20 NAA38 NAA50 NABP2 NACA NADK NAGLU NANS NAP1L1 NAPA NAT14 NAXE NBDY NCAPD2 NCAPH NCAPH2 NCLN NCOA4 NDFIP1 NDUFA1 NDUFA11 NDUFA12 NDUFA13 NDUFA2 NDUFA7 NDUFA8 NDUFA9 NDUFAB1 NDUFAF2 NDUFAF3 NDUFAF4 NDUFAF8 NDUFB1 NDUFB10 NDUFB11 NDUFB2 NDUFB3 NDUFB4 NDUFB6 NDUFB7 NDUFB8 NDUFB9 NDUFC1 NDUFC2 NDUFS2 NDUFS3 NDUFS5 NDUFS6 NDUFS7 NDUFS8 NDUFV1 NDUFV2 NDUFV3 NEDD8 NELFB NENF NGDN NGRN NHERF1 NHP2 NICOL1 NIFK NIPSNAP1 NKIRAS2 NKX2-5 NLE1 NME1 NME1-NME2 NME2 NME3 NME4 NOA1 NOB1 NOC2L NOC4L NOL12 NOL7 NOLC1 NOMO1 NOMO2 NOMO3 NONO NOP10 NOP14 NOP16 NOP53 NOP56 NOSIP NPC2 NPDC1 NPLOC4 NPM1 NPM3 NR2F6 NRARP NRN1 NRSN2 NSA2 NSFL1C NSMCE1 NSMCE4A NT5C NT5C3B NT5DC2 NTHL1 NTMT1 NTPCR NUBP2 NUCB1 NUCKS1 NUCLEOLIN NUDC NUDCD2 NUDCD3 NUDT1 NUDT21 NUDT5 NUP188 NUP210 NUP62 NUP85 NUP93 NUTF2 NXT1 OAT OAZ1 OAZ2 OBSL1 ODC1 OLA1 ORAI1 ORMDL2 OS9 OSER1 OSGEP OST4 OSTC OTUB1 OXA1L P4HB PA2G4 PABPC1 PABPC4 PABPN1 PAFAH1B3 PAGR1 PAIP2 PAQR4 PARK7 PARP1 PARVB PAXX PCBD1 PCBP1 PCBP2 PCK2 PCLAF PCMT1 PCNA PCNP PCSK1N PDAP1 PDCD2 PDCD2L PDCD5 PDCD6 PDIA3 PDIA4 PDIA6 PDLIM1 PDRG1 PDXK PDXP PDZD11 PEA15 PEBP1 PEF1 PELO PEMT PEPD PERP PES1 PEX14 PEX19 PFDN1 PFDN2 PFDN4 PFDN5 PFKL PFKP PFN1 PFN2 PGAM1 PGAM5 PGD PGK1 PGLS PGM1 PGP PGRMC1 PHB1 PHB2 PHC2 PHF19 PHF5A PHGDH PHKG2 PHPT1 PI4KA PIGH PIGT PIGU PIH1D1 PIK3R2 PIM3 PIN1 PIN4 PINK1 PIP5K1A PITRM1 PITX1 PKM PKMYT1 PKN1 PLA2G12A PLD3 PLEKHJ1 PLEKHO1 PLK1 PLOD1 PLOD3 PLS3 PMAIP1 PMF1 PMM1 PMPCA PMVK PNKD PNMA1 PNMA6A PNP PNPLA2 POC1A PODXL2 POLA2 POLD1 POLD2 POLDIP2 POLE3 POLE4 POLR1D POLR2C POLR2E POLR2F POLR2G POLR2H POLR2I POLR2J POLR2K POLR2L POLR3K POLRMT POM121C POMGNT1 POMGNT2 POMP POP4 POP5 POP7 POR PPA1 PPDPF PPIA PPIB PPIE PPIF PPIH PPM1G PPP1CA PPP1CC PPP1R14B PPP1R15A PPP1R35 PPP2CA PPP2CB PPP2R1A PPP4C PPP5C PPRC1 PPT1 PQBP1 PRADC1 PRAF2 PRCC PRDX1 PRDX2 PRDX3 PRDX4 PRDX5 PRDX6 PREB PRELID1 PRELID3B PRKCSH PRMT1 PRMT5 PRPF19 PRPF38A PRPF6 PRPF8 PRPS1 PRR13 PRRC2A PSAP PSAT1 PSENEN PSKH1 PSMA1 PSMA2 PSMA3 PSMA4 PSMA5 PSMA6 PSMA7 PSMB1 PSMB2 PSMB3 PSMB4 PSMB5 PSMB6 PSMB7 PSMC1 PSMC2 PSMC3 PSMC5 PSMD10 PSMD13 PSMD2 PSMD3 PSMD4 PSMD6 PSMD7 PSMD8 PSMD9 PSME1 PSME3 PSME3IP1 PSMF1 PSMG1 PSMG2 PSMG3 PTBP1 PTDSS1 PTDSS2 PTGES2 PTGES3 PTMA PTMS PTOV1 PTP4A1 PTP4A2 PTPMT1 PTRHD1 PTS PTTG1 PTTG1IP PUF60 PUSL1 PXMP2 PYCR1 PYCR2 PYGB PYGL PYGO2 PYURF QTRT1 R3HCC1 R3HDM4 RAB10 RAB11A RAB11B RAB1A RAB1B RAB24 RAB2A RAB32 RAB35 RAB4A RAB5C RAB5IF RAB7A RAB9A RABAC1 RABIF RAC1 RAC3 RACK1 RAD23A RAD23B RAE1 RAF1 RALY RAMAC RAN RANBP1 RANBP3 RANGAP1 RANGRF RBBP4 RBBP7 RBIS RBM14 RBM15B RBM17 RBM23 RBM3 RBM4 RBM42 RBM8A RBMX RBMX2 RBX1 RCC1 RCC1L RCC2 RCN1 RCN2 REEP4 REEP5 RELA RER1 RFC2 RFC5 RFT1 RGS10 RHBDD2 RHBDD3 RHEB RHOA RHOB RHOC RHOG RITA1 RMI2 RNASEH2A RNASEH2C RNASEK RNF10 RNF113A RNF114 RNF126 RNF130 RNF138 RNF167 RNF181 RNF187 RNF26 RNF40 RNF7 RNPEP RNPS1 ROMO1 RPA1 RPA2 RPA3 RPL10 RPL10A RPL11 RPL12 RPL13 RPL13A RPL14 RPL15 RPL17 RPL18 RPL18A RPL19 RPL21 RPL22 RPL22L1 RPL23 RPL23A RPL24 RPL26 RPL26L1 RPL27 RPL27A RPL28 RPL29 RPL3 RPL30 RPL31 RPL32 RPL34 RPL35 RPL35A RPL36 RPL36A RPL36AL RPL37 RPL37A RPL38 RPL39 RPL39L RPL4 RPL41 RPL5 RPL6 RPL7 RPL7A RPL8 RPL9 RPLP0 RPLP1 RPLP2 RPN1 RPN2 RPP21 RPP25 RPP25L RPS10 RPS10-NUDT3 RPS11 RPS12 RPS13 RPS14 RPS15 RPS15A RPS16 RPS17 RPS18 RPS19 RPS19BP1 RPS2 RPS20 RPS21 RPS23 RPS24 RPS25 RPS26 RPS27 RPS27A RPS27L RPS28 RPS29 RPS3 RPS3A RPS4X RPS5 RPS6 RPS6KB2 RPS7 RPS8 RPS9 RPSA RPUSD1 RPUSD3 RRAGA RRP1B RRP36 RRP7A RRP9 RRS1 RSL1D1 RSL24D1 RTCB RTF2 RTL6 RTL8A RTL8C RTN3 RTRAF RUVBL1 RUVBL2 S100A10 S100A11 S100A13 SAE1 SAMD1 SAMD4B SAMM50 SAP18 SAP30BP SARAF SARNP SART1 SAT2 SBDS SCAMP2 SCAMP3 SCAND1 SCAP SCD SCNM1 SCO2 SDF2L1 SDF4 SDHA SDHAF1 SDHB SDHC SDHD SDR39U1 SEC11A SEC11C SEC13 SEC61A1 SEC61B SEC61G SELENOF SELENOH SELENOK SELENOM SELENOS SELENOW SEM1 SENP3 SEPHS1 SEPHS2 SERBP1 SERF2 SERINC3 SERP1 SERPINH1 SESN2 SET SF1 SF3A1 SF3A2 SF3A3 SF3B1 SF3B2 SF3B3 SF3B4 SF3B5 SF3B6 SFPQ SFT2D1 SFXN4 SGF29 SGTA SH3BGRL3 SH3GL1 SHARPIN SHISA5 SHMT1 SHMT2 SIGMAR1 SIVA1 SIX2 SKIC8 SKP1 SLBP SLC19A1 SLC1A5 SLC20A1 SLC25A1 SLC25A10 SLC25A11 SLC25A3 SLC25A33 SLC25A38 SLC25A39 SLC25A4 SLC25A5 SLC25A6 SLC27A4 SLC29A1 SLC2A1 SLC33A2 SLC35A4 SLC35B1 SLC38A2 SLC39A1 SLC39A3 SLC3A2 SLC50A1 SLC52A2 SLC5A6 SLC61A1 SLC6A8 SLC6A9 SLC75A1 SLC7A1 SLC7A5 SLIRP SLX1B SLX9 SMARCB1 SMARCC1 SMARCD1 SMARCD2 SMDT1 SMG5 SMIM12 SMIM26 SMO SMPD4 SMS SNAP29 SNAP47 SNAPIN SND1 SNF8 SNRNP200 SNRNP25 SNRNP40 SNRNP70 SNRPA SNRPA1 SNRPB SNRPC SNRPD1 SNRPD2 SNRPD3 SNRPE SNRPF SNRPG SNU13 SNX17 SNX3 SNX5 SOD1 SOX12 SPAG7 SPCS1 SPCS2 SPG21 SPINT2 SPNS1 SPPL3 SPR SQLE SQSTM1 SRA1 SRD5A3 SRF SRI SRM SRP14 SRP68 SRP9 SRPRA SRPRB SRRM2 SRSF1 SRSF2 SRSF3 SRSF4 SRSF7 SRSF8 SRSF9 SSBP1 SSNA1 SSR2 SSR3 SSR4 SSRP1 SSU72 ST13 STARD3NL STARD7 STC2 STIP1 STK11 STK25 STMN1 STMP1 STOML2 STRAP STRN4 STT3A STUB1 STX10 SUB1 SUCLG1 SUMF2 SUMO1 SUMO2 SUMO3 SUPT4H1 SURF4 SUV39H1 SYNGR1 SYNGR2 SYS1 SZRD1 TACO1 TADA3 TAF10 TAGLN2 TALDO1 TARBP2 TARDBP TARS1 TAX1BP3 TBC1D10B TBCA TBCB TCEAL8 TCEAL9 TCF25 TCP1 TECR TEDC2 TELO2 TERF2IP TEX261 TEX264 TFDP1 TFG THAP11 THAP4 THAP7 THEM6 THOC3 THOC6 THOC7 THOP1 TIMCC TIMM10 TIMM13 TIMM17A TIMM17B TIMM23 TIMM29 TIMM44 TIMM50 TIMM8A TIMM8B TIMM9 TIMMDC1 TIMP1 TK1 TKT TLE1 TLN1 TLNRD1 TM2D3 TM9SF1 TM9SF2 TM9SF3 TMA7 TMBIM6 TMCO1 TMED1 TMED10 TMED2 TMED3 TMED4 TMED9 TMEM101 TMEM106C TMEM109 TMEM11 TMEM115 TMEM129 TMEM141 TMEM147 TMEM14A TMEM14B TMEM14C TMEM160 TMEM161A TMEM165 TMEM179B TMEM18 TMEM183A TMEM203 TMEM205 TMEM208 TMEM214 TMEM219 TMEM230 TMEM256 TMEM258 TMEM259 TMEM43 TMEM50A TMEM59 TMEM70 TMEM9 TMEM97 TMEM98 TMSB10 TMUB1 TMX2 TNIP1 TOMM20 TOMM22 TOMM34 TOMM40 TOMM5 TOMM6 TOMM7 TOMM70 TOR1A TOR2A TOR3A TP53I13 TP53RK TPGS1 TPGS2 TPI1 TPM3 TPM4 TPT1 TRA2B TRAF4 TRAF7 TRAM1 TRAP1 TRAPPC1 TRAPPC2L TRAPPC3 TRAPPC5 TRIAP1 TRIB3 TRIM11 TRIM28 TRIP6 TRIR TRMT112 TRPC4AP TRUB2 TSC22D3 TSEN54 TSG101 TSPAN3 TSPAN6 TSPO TSPYL1 TSR2 TSR3 TST TTLL12 TUBA1A TUBA1B TUBA1C TUBB TUBB2A TUBB4B TUBG1 TUBGCP2 TUFM TUSC1 TUSC2 TWF2 TXN TXN2 TXNDC12 TXNDC17 TXNDC5 TXNL4A TYMS U2AF1 U2AF2 UBA1 UBA2 UBA52 UBAC1 UBALD2 UBB UBC UBE2A UBE2C UBE2D2 UBE2D3 UBE2E1 UBE2E2 UBE2E3 UBE2I UBE2J1 UBE2L3 UBE2M UBE2N UBE2O UBE2Q1 UBE2R2 UBE2S UBE2T UBE2V1 UBFD1 UBL4A UBL5 UBL7 UBQLN4 UBXN1 UBXN6 UCHL1 UCK2 UCP2 UFC1 UFD1 UNC45A UNG UPP1 UQCC2 UQCC3 UQCC5 UQCR10 UQCR11 UQCRB UQCRC1 UQCRC2 UQCRFS1 UQCRH UQCRQ URM1 UROD UROS USE1 USF2 USP11 USP22 USP39 USP5 UTP14A UTP4 UXT VAMP3 VAPA VAT1 VBP1 VCP VDAC1 VDAC2 VDAC3 VEGFB VIM VKORC1 VMA21 VMP1 VPS25 VPS28 VPS4A VPS51 VPS72 WARS1 WBP1 WBP11 WDR13 WDR18 WDR45 WDR5 WDR54 WDR77 WDR82 WDR83OS WIPI2 WLS WRNIP1 XAB2 XBP1 XPNPEP1 XPO5 XRCC6 XRN2 XTBD1 YARS1 YBX1 YBX3 YDJC YIF1A YIF1B YIPF2 YIPF3 YKT6 YRDC YTHDF2 YWHAB YWHAE YWHAG YWHAH YWHAQ YWHAZ YY1 ZC3H18 ZCCHC3 ZDHHC12 ZDHHC18 ZDHHC24 ZDHHC9 ZFPL1 ZIC2 ZMAT2 ZMAT5 ZMYND19 ZNF207 ZNF282 ZNF358 ZNF428 ZNF503 ZNF511 ZNF580 ZNF581 ZNF593 ZNF598 ZNF622 ZNF689 ZNF703 ZNF706 ZNF768 ZNF771 ZNF777 ZNF787 ZNHIT1 ZNHIT2 ZNRD2 ZPR1 ZWINT ZYX
Column: 41592_2022_1666_MOESM10_ESM.csv--Gene_Name

Paper: PMC9718678 (part 2 of 2)
